Paper: PMC9576910
Source: Rummagene, which extracts columns of genes from supplementary tables. Genes are given as human symbols even where the study used another organism, and not in the table's order.

Column: main.nxml--Examples_of_polymorphic_pathways_of_interest
Caption: may have more responsiveness to the drugs transported by ABCB1 [24], as shown in **Table 1**  Points to consider for repurposed medications for COVID-19CYP2C8ABCB1, CES1, NEU2, ABCB1SLCO1B1ABCB1UGT1A1CYP3A5CYP3A4Aldehyde oxidaseIL6RIFITM3IL1αABCB1
Genes (5): CYP3A4 IL6R ABCB1 IFITM3 CYP2C8
